Source: Rummagene, which extracts columns of genes from supplementary tables. Genes are given as human symbols even where the study used another organism, and not in the table's order.

Genes (12): AREG, FAM3B, GFAP, GUCA2A, HSPB6, KLK4, KRT19, NCS1, NEFL, PPY, TACSTD2, TIMP4
Column: ALZ-21-e14577.nxml-TABLE_2-Assay

Genes (10): AREG, CHGB, GFAP, KLK4, MDK, MUC13, NEFL, PIGR, RSPO1, TACSTD2
Column: ALZ-21-e14577.nxml-TABLE_3-Assay; ALZ-21-e14577-s002.xlsx-supplementary_table_S9-Unadjusted_associations_of_significant_plasma_proteins_for_the_risk_of_progression_from_CIND_to_incident_dementia

Genes (1425): AARSD1, ABHD14B, ABL1, ACAA1, ACAN, ACE2, ACOX1, ACP5, ACP6, ACTA2, ACTN4, ACVRL1, ACY1, ADA, ADA2, ADAM15, ADAM22, ADAM23, ADAM8, ADAMTS13, ADAMTS15, ADAMTS16, ADAMTS8, ADCYAP1R1, ADGRB3, ADGRE2, ADGRE5, ADGRG1, ADGRG2, ADH4, ADM, AFP, AGER, AGR2, AGR3, AGRN, AGRP, AGXT, AHCY, AHSP, AIF1, AIFM1, AK1, AKR1B1, AKR1C4, AKT1S1, AKT3, ALCAM, ALDH1A1, ALDH3A1, ALPP, AMBN, AMBP, AMFR, AMIGO2, AMN, AMY2A, AMY2B, ANG, ANGPT1, ANGPT2, ANGPTL1, ANGPTL2, ANGPTL3, ANGPTL4, ANKRD54, ANPEP, ANXA10, ANXA11, ANXA3, ANXA4, ANXA5, AOC1, AOC3, APBB1IP, APEX1, APLP1, APOH, APOM, APP, APRT, AREG, ARHGAP1, ARHGAP25, ARHGEF12, ARID4B, ARNT, ARSA, ARSB, ART3, ARTN, ASAH2, ASGR1, ATF2, ATG4A, ATOX1, ATP5IF1, ATP5PO, ATP6AP2, ATP6V1D, ATP6V1F, ATXN10, AXIN1, AXL, AZU1, B4GALT1, B4GAT1, BACH1, BAG3, BAG6, BAIAP2, BAMBI, BANK1, BAX, BCAM, BCAN, BCR, BGN, BIN2, BIRC2, BLMH, BLVRB, BMP4, BOC, BPIFB1, BRK1, BSG, BST1, BST2, BTC, BTN2A1, BTN3A2, C19orf12, C1QA, C1QTNF1, C2, C2CD2L, C4BPB, CA1, CA11, CA12, CA13, CA14, CA2, CA3, CA4, CA5A, CA6, CA9, CALB1, CALB2, CALCA, CALCOCO1, CAMKK1, CANT1, CAPG, CARHSP1, CASP1, CASP10, CASP2, CASP3, CASP8, CBLIF, CBLN4, CC2D1A, CCDC80, CCL11, CCL13, CCL14, CCL15, CCL16, CCL17, CCL18, CCL19, CCL2, CCL20, CCL21, CCL22, CCL23, CCL24, CCL25, CCL26, CCL27, CCL28, CCL3, CCL4, CCL5, CCL7, CCL8, CCN1, CCN2, CCN3, CCN4, CCN5, CCS, CCT5, CD109, CD14, CD160, CD163, CD164, CD177, CD1C, CD200, CD200R1, CD207, CD209, CD22, CD244, CD27, CD274, CD276, CD28, CD2AP, CD300C, CD300E, CD300LF, CD300LG, CD302, CD33, CD34, CD38, CD4, CD40, CD40LG, CD46, CD48, CD5, CD55, CD58, CD59, CD6, CD63, CD69, CD70, CD74, CD79B, CD83, CD84, CD8A, CD93, CD99, CD99L2, CDC27, CDC37, CDCP1, CDH1, CDH15, CDH17, CDH2, CDH3, CDH5, CDH6, CDHR2, CDHR5, CDKN1A, CDKN2D, CDNF, CDON, CDSN, CEACAM1, CEACAM21, CEACAM3, CEACAM5, CEACAM8, CEBPB, CELA3A, CEP164, CEP20, CEP43, CEP85, CERT1, CES1, CES2, CES3, CETN2, CFC1, CGREF1, CHAC2, CHEK2, CHGB, CHI3L1, CHL1, CHMP1A, CHRDL1, CHRDL2, CIAPIN1, CKAP4, CLC, CLEC10A, CLEC11A, CLEC14A, CLEC1A, CLEC1B, CLEC4A, CLEC4C, CLEC4D, CLEC4G, CLEC5A, CLEC6A, CLEC7A, CLIP2, CLMP, CLPP, CLPS, CLSPN, CLSTN2, CLTA, CLUL1, CNDP1, CNPY2, CNPY4, CNST, CNTN1, CNTN2, CNTN3, CNTN4, CNTN5, CNTNAP2, COL18A1, COL1A1, COL4A1, COL6A3, COL9A1, COLEC12, COMP, COMT, COPE, CORO1A, COX5B, CPA1, CPA2, CPB1, CPE, CPM, CPPED1, CPVL, CPXM1, CR2, CRACR2A, CRADD, CREG1, CRELD2, CRH, CRHBP, CRHR1, CRIM1, CRIP2, CRISP2, CRKL, CRLF1, CRNN, CRTAC1, CRTAM, CRX, CSF1, CSF2RA, CSF3, CST3, CST5, CST6, CST7, CSTB, CTRB1, CTRC, CTSB, CTSC, CTSD, CTSF, CTSH, CTSL, CTSO, CTSS, CTSV, CTSZ, CX3CL1, CXADR, CXCL1, CXCL10, CXCL11, CXCL12, CXCL13, CXCL14, CXCL16, CXCL17, CXCL3, CXCL5, CXCL6, CXCL8, CXCL9, DAB2, DAG1, DAPP1, DARS1, DBI, DBNL, DCBLD2, DCN, DCTN1, DCTN2, DCTN6, DCTPP1, DCXR, DDAH1, DDC, DDR1, DECR1, DFFA, DGKZ, DIABLO, DKK1, DKK3, DKK4, DKKL1, DLK1, DLL1, DNAJA2, DNAJB1, DNAJB8, DNER, DNMBP, DNPH1, DOK2, DPEP1, DPEP2, DPP10, DPP4, DPP6, DPP7, DPT, DPY30, DRAXIN, DRG2, DSC2, DSG2, DSG3, DSG4, DTX3, DUOX2, DUSP3, EBAG9, ECE1, EDA2R, EDAR, EDIL3, EFEMP1, EFNA4, EGF, EGFL7, EGFR, EGLN1, EIF4B, EIF4EBP1, EIF4G1, EIF5A, ELOA, ENAH, ENG, ENO1, ENO2, ENPP2, ENPP5, ENPP7, ENTPD2, ENTPD5, ENTPD6, EPCAM, EPHA1, EPHA10, EPHA2, EPHB4, EPHB6, EPO, EPS8L2, ERBB2, ERBB3, ERBB4, ERBIN, EREG, ERP44, ESAM, ESM1, EZR, F11R, F2R, F3, F7, F9, FABP1, FABP2, FABP4, FABP5, FABP6, FABP9, FADD, FAM3B, FAM3C, FAP, FAS, FASLG, FBP1, FCAR, FCER2, FCGR2A, FCGR2B, FCGR3B, FCN2, FCRL1, FCRL2, FCRL3, FCRL5, FCRL6, FCRLB, FEN1, FES, FETUB, FGF19, FGF2, FGF21, FGF23, FGF5, FGFBP1, FGFR2, FGR, FHIT, FIS1, FKBP1B, FKBP4, FKBP5, FKBP7, FLRT2, FLT1, FLT3, FLT3LG, FLT4, FMNL1, FMR1, FOLR1, FOLR2, FOSB, FOXO1, FOXO3, FRZB, FST, FSTL3, FUCA1, FURIN, FUS, FUT8, FXN, FXYD5, FYB1, GAL, GALNT10, GALNT2, GALNT3, GALNT7, GAS6, GBP2, GBP4, GCG, GCNT1, GDF15, GDF2, GDNF, GFAP, GFER, GFOD2, GFRA1, GFRA2, GFRA3, GGA1, GGH, GGT1, GGT5, GH1, GH2, GHRHR, GHRL, GKN1, GLB1, GLO1, GLOD4, GLRX, GLT8D2, GMPR, GNE, GNLY, GOLM2, GOPC, GP1BA, GP2, GP6, GPA33, GPC1, GPC5, GPKOW, GPNMB, GPR37, GRAP2, GRK5, GRN, GRPEL1, GSAP, GSTA1, GSTA3, GSTP1, GUCA2A, GUSB, GYS1, GZMA, GZMB, GZMH, HAGH, HAO1, HARS1, HAVCR1, HAVCR2, HBEGF, HBQ1, HCLS1, HDGF, HEBP1, HEXIM1, HGF, HGS, HK2, HLA-DRA, HLA-E, HMBS, HMOX1, HMOX2, HNMT, HNRNPK, HPCAL1, HPGDS, HS3ST3B1, HS6ST1, HSD11B1, HSP90B1, HSPA1A, HSPB1, HSPB6, HSPG2, HTRA2, HYAL1, HYOU1, ICA1, ICAM1, ICAM2, ICAM3, ICAM4, ICAM5, ICOSLG, IDI2, IDS, IDUA, IFNG, IFNGR1, IFNL1, IFNLR1, IGF1R, IGF2R, IGFBP1, IGFBP2, IGFBP3, IGFBP4, IGFBP6, IGFBP7, IGFBPL1, IGSF3, IGSF8, IKBKG, IKZF2, IL10, IL10RA, IL10RB, IL11, IL12B, IL12RB1, IL13, IL13RA1, IL15, IL15RA, IL16, IL17A, IL17C, IL17D, IL17F, IL17RA, IL17RB, IL18, IL18BP, IL18R1, IL18RAP, IL19, IL1A, IL1B, IL1R1, IL1R2, IL1RAP, IL1RN, IL2, IL20, IL20RA, IL22RA1, IL24, IL2RA, IL2RB, IL32, IL33, IL33R, IL34, IL36R, IL3RA, IL4R, IL5, IL5RA, IL6, IL6R, IL6ST, IL7, IL7R, ILKAP, IMPA1, ING1, INHBC, INPP1, INPPL1, IPCEF1, IQGAP2, IRAG2, IRAK1, IRAK4, ISLR2, ISM1, ITGA11, ITGA5, ITGA6, ITGAM, ITGAV, ITGB1, ITGB1BP1, ITGB1BP2, ITGB2, ITGB5, ITGB6, ITGB7, ITIH3, ITM2A, IVD, JAM2, JCHAIN, JUN, KAZALD1, KCNIP4, KDR, KEL, KIFBP, KIR2DL3, KIR3DL1, KIRREL2, KIT, KITLG, KLB, KLK1, KLK10, KLK11, KLK13, KLK14, KLK4, KLK6, KLK8, KLRB1, KLRD1, KRT14, KRT18, KRT19, KRT5, KYAT1, KYNU, L1CAM, LACTB2, LAG3, LAIR1, LAIR2, LAMA4, LAMP2, LAMP3, LAP3, LAT, LAT2, LAYN, LBP, LBR, LCN2, LDLR, LEFTY2, LEP, LEPR, LGALS1, LGALS3, LGALS4, LGALS8, LGALS9, LGMN, LHB, LHPP, LIF, LIFR, LILRA2, LILRA5, LILRB1, LILRB2, LILRB4, LILRB5, LPCAT2, LPL, LPO, LRIG1, LRP1, LRP11, LRPAP1, LRRC25, LRRN1, LSM1, LSP1, LTA, LTA4H, LTBP2, LTBP3, LTBR, LTO1, LXN, LY6D, LY75, LY9, LY96, LYAR, LYN, LYPD1, LYPD3, LYPD8, MAD1L1, MAEA, MAGED1, MANF, MANSC1, MAP2K6, MAP3K5, MAP4K5, MAPK9, MAPT, MARCO, MASP1, MATN2, MATN3, MAVS, MAX, MB, MCAM, MCFD2, MDGA1, MDK, MED18, MEGF10, MEGF9, MEP1B, MEPE, MERTK, MESD, MET, METAP1, METAP1D, METAP2, MFAP3, MFAP5, MFGE8, MGMT, MIA, MIF, MILR1, MITD1, MLN, MME, MMP1, MMP10, MMP12, MMP13, MMP3, MMP8, MMP9, MNDA, MOG, MPHOSPH8, MPIG6B, MPO, MRPL46, MSLN, MSMB, MSR1, MSRA, MSTN, MTPN, MUC13, MUC16, MVK, MYO9B, MYOC, MZB1, MZT1, NAAA, NADK, NAMPT, NBL1, NBN, NCAM1, NCAM2, NCAN, NCF2, NCK2, NCLN, NCR1, NCS1, NDRG1, NDUFS6, NECTIN2, NECTIN4, NEFL, NELL1, NELL2, NFASC, NFATC1, NFATC3, NFKBIE, NGF, NID1, NID2, NINJ1, NME3, NMNAT1, NOMO1, NOS1, NOS3, NOTCH1, NOTCH3, NPDC1, NPM1, NPPB, NPPC, NPTN, NPTX1, NPTXR, NPY, NRCAM, NRP1, NRP2, NRTN, NSFL1C, NT5E, NTF3, NTF4, NTRK2, NTRK3, NUB1, NUCB2, NUDC, NUDT2, NUDT5, NXPH1, OBP2B, ODAM, OGFR, OGN, OLR1, OMD, OMG, OPTC, OSCAR, OSM, OSMR, OXT, P4HB, PADI2, PADI4, PAEP, PAG1, PAK4, PAM, PAMR1, PAPPA, PARK7, PARP1, PBLD, PCDH1, PCDH17, PCOLCE, PCSK9, PDCD1, PDCD1LG2, PDCD5, PDCD6, PDGFA, PDGFB, PDGFC, PDGFRA, PDGFRB, PDLIM7, PDP1, PEAR1, PEBP1, PECAM1, PFDN2, PFKFB2, PGF, PHOSPHO1, PI3, PIGR, PIK3AP1, PIK3IP1, PILRA, PILRB, PKLR, PLA2G10, PLA2G15, PLA2G1B, PLA2G2A, PLA2G4A, PLA2G7, PLAT, PLAU, PLAUR, PLIN1, PLIN3, PLPBP, PLTP, PLXDC1, PLXNA4, PLXNB2, PLXNB3, PMVK, PNPT1, PODXL, PODXL2, POLR2F, PON2, PON3, PPCDC, PPIB, PPM1A, PPME1, PPP1R12A, PPP1R2, PPP1R9B, PPP3R1, PPY, PQBP1, PRCP, PRDX1, PRDX3, PRDX5, PRDX6, PREB, PRELP, PRKAB1, PRKAR1A, PRKCQ, PRKRA, PRL, PROC, PROK1, PRSS2, PRSS27, PRSS8, PRTFDC1, PRTG, PRTN3, PSIP1, PSMA1, PSMD9, PSME1, PSME2, PSMG3, PSPN, PSRC1, PTEN, PTGDS, PTH1R, PTK7, PTN, PTPN1, PTPN6, PTPRF, PTPRM, PTPRN2, PTPRS, PTS, PTX3, PVALB, PVR, PXN, QDPR, QPCT, RAB37, RAB6A, RAB6B, RABEPK, RABGAP1L, RAD23B, RANGAP1, RARRES1, RARRES2, RASA1, RASSF2, RBKS, RBP2, RBP5, RCOR1, REG1A, REG1B, REG3A, REG4, RELT, REN, RET, RETN, RGMA, RGMB, RGS8, RHOC, RIGI, RILP, RNASE3, RNASET2, RNF41, ROBO1, ROBO2, ROR1, RP2, RRM2, RRM2B, RSPO1, RSPO3, RTBDN, RTN4R, RUVBL1, RWDD1, S100A11, S100A12, S100A16, S100A4, S100P, SAMD9L, SCAMP3, SCARA5, SCARB1, SCARB2, SCARF1, SCARF2, SCG2, SCG3, SCGB1A1, SCGB3A2, SCGN, SCLY, SCP2, SCRN1, SDC1, SDC4, SELE, SELP, SELPLG, SEMA3F, SEMA4C, SEMA4D, SEMA7A, SEPTIN9, SERPINA11, SERPINA9, SERPINB1, SERPINB6, SERPINB8, SERPINB9, SERPINE1, SESTD1, SETMAR, SEZ6L, SEZ6L2, SF3B4, SFRP1, SFTPA1, SFTPA2, SFTPD, SH2B3, SH2D1A, SHMT1, SIAE, SIGLEC1, SIGLEC10, SIGLEC15, SIGLEC6, SIGLEC7, SIGLEC9, SIRPA, SIRPB1, SIRT2, SIRT5, SIT1, SKAP1, SKAP2, SLAMF1, SLAMF6, SLAMF7, SLAMF8, SLC16A1, SLC27A4, SLC39A14, SLC39A5, SLIT2, SLITRK2, SLITRK6, SMAD1, SMAD5, SMARCA2, SMOC1, SMOC2, SMPD1, SMPDL3A, SNAP23, SNAP29, SNCG, SNX9, SOD1, SOD2, SORCS2, SORD, SORT1, SOST, SPARC, SPARCL1, SPINK1, SPINK4, SPINK5, SPINK6, SPINT1, SPINT2, SPOCK1, SPON1, SPON2, SPP1, SPRY2, SRC, SRP14, SRPK2, SSB, SSC4D, SSC5D, ST3GAL1, ST6GAL1, STAMBP, STAT5B, STC1, STC2, STIP1, STK11, STK24, STK4, STX16, STX4, STX6, STX8, STXBP3, SUGT1, SULT1A1, SULT2A1, SUMF2, SUSD1, SUSD2, TACC3, TACSTD2, TAFA5, TANK, TARBP2, TBC1D17, TBC1D23, TBC1D5, TBCB, TBCC, TBL1X, TCL1A, TCL1B, TCN2, TDRKH, TEK, TFF1, TFF2, TFF3, TFPI, TFPI2, TFRC, TGFA, TGFB1, TGFBI, TGFBR2, TGFBR3, TGM2, THBD, THBS2, THBS4, THOP1, THPO, THY1, TIA1, TIE1, TIGAR, TIMD4, TIMP1, TIMP3, TIMP4, TINAGL1, TJAP1, TLR3, TMPRSS15, TMPRSS5, TMSB10, TNC, TNF, TNFAIP8, TNFRSF10A, TNFRSF10B, TNFRSF10C, TNFRSF11A, TNFRSF11B, TNFRSF12A, TNFRSF13B, TNFRSF13C, TNFRSF14, TNFRSF19, TNFRSF1A, TNFRSF1B, TNFRSF21, TNFRSF4, TNFRSF6B, TNFRSF8, TNFRSF9, TNFSF10, TNFSF11, TNFSF12, TNFSF13, TNFSF13B, TNFSF14, TNNI3, TNR, TNXB, TP53, TP53INP1, TPMT, TPP1, TPPP3, TPSAB1, TPT1, TRAF2, TREM2, TREML2, TRIAP1, TRIM21, TRIM5, TSHB, TSLP, TSPAN1, TST, TXLNA, TXNDC15, TXNDC5, TXNRD1, TYMP, TYRO3, UBAC1, ULBP2, UMOD, USO1, USP8, UXS1, VAMP5, VASH1, VASN, VAT1, VCAM1, VCAN, VEGFA, VEGFC, VEGFD, VIM, VMO1, VNN2, VPS37A, VPS53, VSIG4, VSIR, VSTM1, VSTM2L, VTA1, VTCN1, VWA1, VWC2, VWF, WARS1, WAS, WASF1, WASF3, WFDC12, WFDC2, WFIKKN1, WFIKKN2, WIF1, WNT9A, WWP2, XCL1, XG, XPNPEP2, XRCC4, YES1, YTHDF3, ZBTB16, ZBTB17
Column: ALZ-21-e14577-s002.xlsx-supplementary_table_S1-List_of_Olink_proteins_assayed_within_MACC_cohort

Genes (115): ADAMTS8, ADGRB3, ADM, AGR2, AMBP, AMIGO2, ANGPTL1, ANKRD54, ANXA10, AREG, ART3, CA12, CALB1, CCL11, CCL24, CCL25, CCL27, CCN1, CD300E, CD300LG, CD302, CDHR5, CDON, CDSN, CKAP4, CLSTN2, CNTN5, CPB1, CSF2RA, CSTB, CTSB, CXCL8, DKK3, DSG2, EDA2R, EPHB4, ESAM, F3, FABP1, FABP9, FAM3B, FCRL1, GDF15, GFAP, GFRA1, GP2, GUCA2A, HSD11B1, HSPB6, IGFBP2, IGFBP4, IL11, IL15, IL17F, IL1R1, ITGAM, ITIH3, ITM2A, JUN, KIRREL2, KLK11, KLK4, KRT19, LEFTY2, LGALS4, LILRB4, LTBP2, MANSC1, MAPK9, MATN3, MCFD2, MDK, MIA, MMP13, MMP3, MUC13, NCS1, NECTIN4, NEFL, NPPC, PLA2G10, PLA2G1B, PLA2G2A, PPY, PRSS2, PTH1R, PTK7, REG1A, REG1B, REG4, ROBO2, RSPO1, SCG2, SCG3, SIRPA, SLITRK6, SMOC1, SNCG, SPINK1, SPINK4, SPP1, TACSTD2, TCL1A, TFF1, TGFA, TIMP4, TNFRSF10B, TNFRSF12A, TNFRSF19, TRAF2, VCAN, VEGFD, VTCN1, WFDC2, WNT9A
Column: ALZ-21-e14577-s002.xlsx-supplementary_table_S2-All_predictive_plasma_proteins_for_the_risk_of_incident_cognitive_decline_q-value_0_2_p-value_0_05

Genes (26): ADAMTS8, AMIGO2, ANKRD54, CCL11, CCN1, CDHR5, CDON, CLSTN2, CSF2RA, CTSB, FCRL1, GFAP, HSD11B1, IL11, IL17F, ITIH3, KIRREL2, KRT19, NCS1, NEFL, PPY, REG4, TCL1A, TIMP4, TRAF2, VTCN1
Column: ALZ-21-e14577-s002.xlsx-supplementary_table_S5-Penalised_regression_coefficients_from_elastic_net_regression_of_proteins_cognition_and_clinical_variables

Genes (141): ACAN, ACY1, ADAM23, ADAMTS8, ADGRE2, ADGRE5, ADH4, AFP, AGRP, AKR1B1, ALDH1A1, ATXN10, BAIAP2, CA12, CALB1, CCDC80, CCL26, CCL27, CCN1, CD200, CD207, CD276, CD58, CD99L2, CDH2, CLEC4A, CLEC4C, CLEC4G, CNTNAP2, COL9A1, COMP, CPA2, CPPED1, CR2, CRTAC1, CTSB, CTSF, CXCL6, DCBLD2, DCXR, DDAH1, DDR1, DKK4, DLK1, DNAJB8, DUSP3, EPO, FABP1, FABP2, FAM3B, FCRLB, FGF5, FOLR1, GALNT10, GCG, GFRA3, GGA1, GLT8D2, GPC5, GSTA1, GSTA3, GUCA2A, GUSB, HEBP1, HSD11B1, IDI2, IFNLR1, IGFBP2, IL18R1, IL1R1, IL22RA1, IL2RB, IL34, IQGAP2, KIRREL2, KLK1, KRT18, LGALS3, LILRA2, LRP1, LRP11, LRRC25, LTBP2, MAPT, MASP1, MFGE8, MMP12, MSR1, MTPN, MYO9B, NCS1, NEFL, NELL2, NOMO1, NPPB, PBLD, PLA2G10, PLA2G15, PLAUR, PLIN1, PRDX1, PREB, PRL, PVR, RBP2, RBP5, RET, RNASET2, ROR1, RRM2, RSPO3, RTBDN, SCARB1, SCARF2, SCGB1A1, SCLY, SDC1, SEMA4C, SERPINB1, SERPINE1, SEZ6L2, SIRT5, SMPD1, SMPDL3A, SORD, SPINK6, SSC5D, SULT2A1, TBC1D17, TCL1A, TGFA, THBS4, TMPRSS15, TMPRSS5, TNFAIP8, TNFRSF11B, TNFSF10, VWA1, WFDC2, WFIKKN1, WFIKKN2
Column: ALZ-21-e14577-s002.xlsx-supplementary_table_S10-Predictive_plasma_proteomic_signatures_of_the_linear_decline_in_CDR-SB_scores_over_time_NCI_subgroup

Genes (569): AARSD1, ABL1, ACAN, ACP5, ACTA2, ACVRL1, ACY1, ADA, ADAM15, ADAM23, ADAMTS13, ADAMTS16, ADAMTS8, ADGRB3, ADGRG2, ADH4, ADM, AGR2, AGRP, AHCY, AKT1S1, AKT3, ALCAM, ALPP, AMBN, AMBP, AMN, AMY2A, AMY2B, ANG, ANGPT1, ANGPTL1, ANXA4, APOH, APOM, AREG, ARHGEF12, ARID4B, ARTN, ASGR1, ATF2, ATP5IF1, AXIN1, AZU1, BACH1, BAX, BCR, BIRC2, BLMH, BLVRB, BRK1, BTN3A2, C19orf12, C4BPB, CA11, CA12, CA13, CA2, CA4, CA9, CALB1, CALCOCO1, CANT1, CASP2, CASP3, CBLN4, CC2D1A, CCDC80, CCL20, CCL23, CCL25, CCL27, CCL28, CCN1, CCN2, CCN3, CCN4, CCN5, CCS, CCT5, CD14, CD1C, CD22, CD27, CD276, CD300E, CD300LG, CD302, CD40LG, CD70, CD74, CD84, CD99L2, CDC27, CDHR5, CDKN1A, CDKN2D, CDON, CEACAM1, CEBPB, CFC1, CHEK2, CHGB, CHI3L1, CHMP1A, CHRDL1, CKAP4, CLEC14A, CLEC1A, CLEC4A, CLEC4C, CLEC4D, CLEC5A, CLIP2, CLMP, CLPP, CLSTN2, CLTA, CLUL1, CNPY2, CNPY4, CNTN1, CNTN3, CNTN5, CNTNAP2, CPVL, CRADD, CREG1, CRELD2, CRHR1, CRIM1, CRKL, CRLF1, CRTAC1, CRTAM, CSF2RA, CTSB, CTSH, CX3CL1, CXCL13, CXCL14, CXCL3, CXCL5, CXCL9, DAPP1, DBNL, DCBLD2, DCN, DCTN1, DDR1, DECR1, DIABLO, DKK3, DKK4, DLL1, DNAJA2, DNAJB1, DNAJB8, DNMBP, DOK2, DPEP2, DSC2, DSG2, DUOX2, DUSP3, EDA2R, EDIL3, EFEMP1, EFNA4, EGF, EIF4B, EIF4G1, ENO2, ENPP2, ENTPD5, ENTPD6, EPHA2, EPHB4, EPHB6, ERBB2, ERBIN, ESAM, ESM1, F2R, F3, FABP1, FABP2, FADD, FAM3B, FAM3C, FAP, FCRL1, FCRL2, FCRL3, FCRL5, FCRL6, FES, FGF19, FGF2, FGF23, FGF5, FGFBP1, FIS1, FKBP1B, FKBP4, FKBP5, FLRT2, FLT1, FLT4, FOLR1, FOXO1, FOXO3, FSTL3, FXYD5, GALNT10, GALNT2, GAS6, GDF15, GDNF, GFAP, GFER, GFRA1, GFRA3, GGH, GGT5, GH1, GHRL, GKN1, GLT8D2, GOLM2, GOPC, GP2, GRAP2, GRK5, GRPEL1, GSAP, GSTA3, GUCA2A, GUSB, GYS1, GZMA, HAVCR1, HCLS1, HDGF, HEXIM1, HMBS, HNMT, HPCAL1, HPGDS, HS3ST3B1, HSD11B1, HSPA1A, HSPB1, HSPB6, HYAL1, HYOU1, ICA1, ICAM2, ICAM3, ICAM4, IDI2, IDS, IFNGR1, IFNLR1, IGF1R, IGF2R, IGFBP1, IGFBP2, IGFBP4, IGFBP7, IGFBPL1, IGSF8, IKBKG, IL11, IL13RA1, IL15, IL17D, IL17F, IL17RA, IL18RAP, IL19, IL1B, IL1R1, IL1R2, IL2RB, IL32, IL3RA, IL4R, IL5, IL5RA, IL6ST, IL7, ILKAP, IQGAP2, IRAK1, IRAK4, ISM1, ITGA6, ITGAM, ITGAV, ITGB1BP2, ITIH3, ITM2A, JCHAIN, KEL, KIR2DL3, KIR3DL1, KIRREL2, KIT, KLK1, KLK11, KLK4, KLRD1, KRT19, LACTB2, LAT, LAYN, LEFTY2, LEPR, LGALS3, LGALS4, LGMN, LIF, LIFR, LILRB4, LPL, LPO, LRP1, LRRN1, LTBP2, LXN, LY75, LY96, LYN, LYPD1, MANF, MANSC1, MAP2K6, MAP3K5, MAPK9, MATN2, MATN3, MCFD2, MDK, MEGF10, MERTK, MESD, MET, METAP1D, MGMT, MIA, MIF, MLN, MMP1, MMP12, MMP9, MOG, MPIG6B, MSTN, MTPN, MUC13, MUC16, NAAA, NBL1, NCAN, NCK2, NCLN, NCS1, NDRG1, NDUFS6, NECTIN2, NECTIN4, NEFL, NME3, NOTCH3, NPDC1, NPPB, NPTX1, NPTXR, NRP2, NSFL1C, NT5E, NUB1, NUCB2, NUDC, OGN, OLR1, OPTC, PADI2, PARK7, PBLD, PCDH17, PCOLCE, PDCD1, PDCD1LG2, PDCD5, PDGFA, PDGFB, PDGFRA, PDGFRB, PDLIM7, PEAR1, PEBP1, PIGR, PIK3IP1, PLA2G10, PLA2G1B, PLA2G2A, PLA2G4A, PLIN3, PLTP, PLXDC1, PLXNB2, PLXNB3, PODXL, PODXL2, PON3, PPIB, PPME1, PPP1R2, PPP1R9B, PQBP1, PRDX3, PRDX5, PRDX6, PRELP, PRKAR1A, PRKCQ, PRL, PRSS2, PRSS8, PSMA1, PSPN, PSRC1, PTH1R, PTK7, PTN, PTPN6, PTX3, PVR, RAB37, RAB6A, RAB6B, RAD23B, RBP2, REG4, RET, RHOC, RILP, ROR1, RP2, RSPO1, RSPO3, RTBDN, RWDD1, SAMD9L, SCARB2, SCARF1, SCARF2, SCG2, SCG3, SCGB1A1, SCGB3A2, SCGN, SCRN1, SDC1, SDC4, SERPINA11, SERPINB6, SEZ6L, SEZ6L2, SFRP1, SFTPA1, SFTPD, SIT1, SKAP2, SLAMF6, SLC39A14, SLIT2, SLITRK6, SMARCA2, SMOC1, SNCG, SNX9, SORCS2, SORD, SORT1, SPINK1, SPINK6, SPINT2, SPOCK1, SPON1, SPP1, SRC, SSB, SSC4D, ST3GAL1, STAMBP, STIP1, STK11, STK4, STX4, SUGT1, SULT2A1, SUSD2, TACC3, TACSTD2, TAFA5, TBC1D5, TCL1A, TCN2, TEK, TFF1, TFF2, TFF3, TGFB1, TGFBR2, TGFBR3, THOP1, THPO, TIA1, TIMP3, TIMP4, TINAGL1, TMPRSS15, TMPRSS5, TNFRSF10A, TNFRSF10B, TNFRSF11B, TNFRSF12A, TNFRSF13C, TNFRSF19, TNFRSF1A, TNFRSF1B, TNFRSF6B, TNFSF11, TNFSF12, TNFSF13, TNFSF13B, TNXB, TRAF2, TRIM5, TXNDC15, TXNDC5, UBAC1, USP8, UXS1, VAMP5, VASH1, VAT1, VCAM1, VEGFA, VEGFC, VEGFD, VSIG4, VSIR, VSTM2L, VTA1, VWC2, VWF, WASF1, WASF3, WFDC2, WFIKKN1, WFIKKN2, WNT9A, XCL1, XG, YES1
Column: ALZ-21-e14577-s002.xlsx-supplementary_table_S11-Predictive_plasma_proteomic_signatures_of_the_linear_decline_in_CDR-SB_scores_over_time_CIND_subgroup

Genes (334): ABL1, ACAA1, ACAN, ACTN4, ACY1, ADCYAP1R1, ADGRG1, ADGRG2, ADH4, AFP, AHCY, AIFM1, AKR1B1, ALCAM, AMBP, AMIGO2, ANGPT2, ANGPTL1, ARHGAP1, ARHGAP25, ARSB, ATOX1, AXIN1, BAG6, BAIAP2, BANK1, BRK1, BST2, C1QA, C2, C4BPB, CA14, CA3, CALB1, CALCOCO1, CASP2, CASP3, CASP8, CBLN4, CCDC80, CCL16, CCL25, CD163, CD209, CD69, CD8A, CDC37, CDH2, CDHR2, CDKN2D, CDSN, CEACAM5, CES1, CES2, CHMP1A, CLEC4D, CLEC5A, CLSPN, CNTN3, COMT, CORO1A, CPA1, CPA2, CPB1, CPM, CREG1, CRHBP, CRHR1, CRKL, CRLF1, CRNN, CSF2RA, CTSB, CTSD, CXCL10, CXCL5, DAG1, DARS1, DBNL, DCXR, DDC, DECR1, DNAJA2, DNER, DNMBP, DOK2, DPY30, DRG2, DSG2, DSG4, DUOX2, EBAG9, ENO1, ENPP7, EPHA1, F11R, F3, F9, FABP5, FABP9, FADD, FAS, FBP1, FCGR3B, FETUB, FGF2, FGFBP1, FGFR2, FGR, FKBP1B, FLT4, FST, FUCA1, FURIN, FXN, FXYD5, GALNT10, GCG, GFAP, GGH, GGT1, GLB1, GLT8D2, GNE, GOLM2, GP6, GRAP2, GSAP, GSTA1, GUCA2A, GUSB, GYS1, GZMB, HAO1, HCLS1, HEXIM1, HGF, HLA-DRA, HLA-E, HNMT, HSD11B1, HSPB6, ICAM1, ICAM5, IDI2, IFNL1, IGFBP2, IGSF3, IKBKG, IL10, IL10RB, IL13, IL16, IL17C, IL17RA, IL18, IL18R1, IL19, IL1RAP, IL1RN, IL22RA1, IL6R, INHBC, INPPL1, IPCEF1, IQGAP2, IRAG2, IRAK1, ITGA5, ITM2A, KEL, KIFBP, KITLG, KLK1, KLK14, KRT18, KYNU, L1CAM, LBR, LDLR, LEP, LGALS1, LGALS9, LILRA5, LILRB2, LRIG1, LRRC25, LTA, LTA4H, LYPD3, MANF, MAP2K6, MARCO, MASP1, MATN3, MAVS, MAX, METAP1, MGMT, MILR1, MITD1, MMP13, MMP8, MMP9, MOG, MPIG6B, MSRA, MVK, NCAM1, NCK2, NCS1, NEFL, NFASC, NOMO1, NPPC, NPTX1, NPTXR, NRCAM, NRTN, NTF4, OGFR, OSM, OXT, P4HB, PAG1, PAMR1, PAPPA, PDGFC, PDP1, PECAM1, PIGR, PLA2G10, PLA2G4A, PLAT, PLAU, PLIN1, PLXNA4, PLXNB2, PNPT1, PODXL, PON3, PPM1A, PPY, PRDX1, PRDX3, PRDX5, PRKAR1A, PRSS27, PRSS8, PSRC1, PTH1R, PTPN1, PTPN6, PTPRM, PTS, RAB6A, RBP5, REG1A, REG1B, RNASE3, ROBO1, RTN4R, S100A11, SAMD9L, SCAMP3, SCLY, SELE, SELP, SERPINA9, SERPINB1, SERPINE1, SETMAR, SFTPA2, SHMT1, SIAE, SIGLEC15, SIRPA, SKAP2, SLIT2, SMAD1, SMARCA2, SNAP23, SPINT1, SPP1, SRC, SSC4D, STAT5B, STC2, STK11, STK4, STX6, SUGT1, SULT1A1, TACC3, TACSTD2, TBCB, TBCC, TDRKH, TFPI2, THOP1, THY1, TIA1, TIMP4, TINAGL1, TJAP1, TLR3, TMSB10, TNFRSF10C, TNFRSF1B, TNFRSF6B, TNFSF13B, TNFSF14, TP53INP1, TPP1, TRIAP1, TRIM21, TXLNA, TYMP, TYRO3, USO1, USP8, VCAN, VPS37A, VPS53, VSTM1, VSTM2L, VTA1, WARS1, WASF1, WFIKKN2, WIF1, WWP2, YES1, ZBTB16
Column: ALZ-21-e14577-s002.xlsx-supplementary_table_S12-Predictive_plasma_proteomic_signatures_of_the_linear_decline_in_CDR-SB_scores_over_time_Dementia_subgroup

Paper: PMC11854348
